Gene lists read by software from the paper's tables and supplementary files (Rummagene). Names were converted to human gene symbols, whatever the organism studied; row order is not kept.

Genes (44): NOS2 KIR2DL3 HLA-DPA1 HLA-DPB1 KIR3DL1 KIR2DL1 IL10 HLA-DRA CD8A PTGS2 CD4 STAT5B CD2 IL13 CCL2 CCR7 VSIG4 CCR8 CD3E CD163 CD3G CD79A CD19 STAT1 STAT6 CD8B BCL6 CD28 IL17A STAT5A FOXP3 STAT4 IRF5 KIR3DL2 KIR2DL4 HLA-DQB1 CXCR4 GATA3 KIR3DL3 STAT3 CD68 KIR2DS4 MS4A4A IL21
Column: fmolb-07-00148.nxml--Gene_markers
Caption: expression. In addition, CD8A in CD8T cells was also strongly related to BTLA expression (**Table 3**)  Correlation analysis between BTLA and relate genes and markers of immune cells in CRCCD19CD79ACD3ECD3GCD28CD2CD8ACD8BCD4CD40LG (CD40L)CXCR4T-bet (TBX21)STAT1STAT4IFN-γ (IFNG)TNF-α (TNF)GATA3STAT6STAT5AIL13STAT3IL17ABCL6IL21FOXP3CCR8STAT5BTGFβ (TGFB1)IL2RA (CD25)FCGR3A (CD16a)NCAM1 (CD56)KIR2DL1KIR2DL3KIR2DL4KIR3DL1KIR3DL2KIR3DL3KIR2DS4CD86 (B7-2)CD115 (CSF1R)CCL2CD68IL10NOS2IRF5PTGS2CD163VSIG4MS4A4AHLA-DPA1HLA-DPB1HLA-DQB1HLA-DRABDCA-1 (CD1C)BDCA-4 (NRP1)CD11c (ITGAX)CD66b (CEACAM8)CD11b (ITGAM)CCR7

Paper: PMC7385242
